Paper: PMC3022544
Gene lists read by software from the paper's tables and supplementary files (Rummagene). Names were converted to human gene symbols, whatever the organism studied; row order is not kept.

Column: 1755-8794-3-58-S4.XLS-tab_bn_rN_genes-Unnamed_1
Caption: D Normal samples from bladder and renal pelvis, 778 genes identified, see Additional File **4**  Additional file 4Supplementary Table S2. Lists of genes differentially expressed between rNO and bNO identified in Figure 2D by SAM method using cutoff value 0.001 on the adjusted p-values  Click here for file
Genes (403): DUOX2 GNL3 THEMIS2 CORO2A COL16A1 DLG5 KRT7 TWIST1 OAS1 STK39 PLEC RUNX3 CYTIP TUBB6 CSGALNACT1 AHNAK2 BTBD16 ARL14 SPAG4 GJB6 LY75 ADAM28 SMOC2 DKK3 BTN3A3 PSMB10 EMP2 ID1 PTPRC CYB5R2 BMP2 PGM2 SPOCD1 MEIS1 GATA6 PGAP1 IER5 RPL22L1 POU2AF1 FOXQ1 DAPP1 POLR1E TSPAN2 ST6GALNAC1 ALDH1A3 PHLPP1 VRK1 ANKRD22 ZNHIT6 COL6A2 DCLRE1C RGS10 OGN BID ESRP1 CD69 LSP1 PCP4L1 ALG13 ACSL5 NCF4 RASSF2 PMAIP1 SPRR1A MMP28 GLIPR1 SNCG SMAP2 CDC42EP5 TNFRSF1B RAB38 ZNF600 MICALL1 ASCC2 GALNT1 FXYD5 TCERG1 CROT EFHD2 AHR CASP3 USP6NL GSDMB TCEAL7 CXCL17 LRRC1 ROBO1 UPK1A DSE ENTPD1 FZD10 FKBP14 IRF6 DGKA ZNF273 TMEM158 FBLN1 S100P ANXA1 SPARCL1 RECK GLT8D2 PITX1 SACS FOXF1 NLGN4X OSR2 BAIAP2L1 RAB31 IMPDH1 C9orf85 KRT19 PLA2G4A ACTG2 GPR183 MCUB DPYSL3 REL SPIRE2 CAV1 CCDC69 HPGD KIZ WFDC1 GRHL1 HCLS1 FAM3B CRABP2 ZNF750 GREM1 GPR87 MAP3K8 TENT5A MYBL1 JAZF1 EXOSC10 CAPNS2 FHL1 RTP4 MAP3K20 TOPBP1 PELI1 REEP4 VGLL1 DIAPH2 RGS1 PDLIM3 TC2N CD44 MYO1F GABRE FABP4 PSTPIP2 CELF2 AMIGO2 RPA4 DDR2 SYNM ANXA10 ELF4 ZNF440 ANKDD1A EEIG2 TNFAIP8 GMFG PSCA TMEM40 VIPR1 PTGFRN CTSK PADI3 DENND2D SFN TOX2 PLPP2 ALOX5 TRAF5 TSPAN13 ZCCHC24 SRPX CD2 CD52 CAV2 TRIM29 CFD MOCOS GALNT7 PLA2G10 KRT5 SCARA5 CXADR TNFSF13B DUSP4 SERPINB5 MAP1B IRAG2 LPCAT4 MLPH EVI2B DUOX1 STK17B HOXA13 RND3 FRMD6 AGR2 CPA3 PIBF1 UPK1B IGDCC4 ELOVL6 PARP8 PIK3C2B AKR1C2 EDNRA SYTL1 LYPD3 RHOV MYOF EIF2AK4 KLF5 CKLF SIDT1 SCUBE2 LCP2 FXYD3 IVL IFI16 RLF VILL EVI2A BAZ1A CNRIP1 TMEM45A KRT17 SLC14A1 GJA1 PRTFDC1 GPR15LG STAMBPL1 SRPX2 CLCA4 RHOU GALNT12 CAMK1D BNIP2 PLP2 PMP22 LAMP3 NXN PHLDA2 SPRR3 ACKR1 ADAMDEC1 ANKRD50 HK2 CCL5 BAG2 PIR EPHB6 MAP3K5 RAB23 VSIG2 PYGL TCIRG1 ACKR3 NRBF2 HOXA1 PAMR1 APOBEC3G PYCARD RAPGEFL1 KRT15 ADAT2 ENTPD3 IL7R NLRP1 TRANK1 PAG1 DHRS2 ENAH RAC2 PLAGL1 TAP1 SH3PXD2B MAMDC2 AKNA LY96 ANTXR2 GM2A MLKL INTS6L LGALS1 DNAJA4 TBX3 PTGS2 C19orf33 ISG20 ZDHHC13 ASCC3 SMCHD1 KIF2A MYH11 CD3D MPZL2 MARK1 PPARG CTSS MMP2 KRT13 EOGT DBF4 OAS3 CD36 SFRP2 CRISPLD2 KCNN4 GCLC TMEM154 F3 NTAN1 MED6 GXYLT2 MRGPRF OLFML1 GRHL3 SPAG1 SEC24D MFAP4 RABGAP1L TMPRSS4 CFH APOL1 C1orf116 NEXN MSX2 GIMAP2 IL1RN ALOX5AP HAUS6 CASP1 TMEM163 LAMB3 TSHZ3 CSTA HAUS3 PLCB4 DKK1 FILIP1L CBLC ATAD2 FOXA1 PRKAR2B UPK3A FBXO6 DGAT2 ADIRF WNT5A TSEN2 LGALS9 DDB2 GNA15 SLC2A10 IL1A SPTSSB GPX2 JCHAIN ETS2 IL10RA MXRA5 SERPINF1 ADRB2 SLC24A3 PLA2G2A IRS1 PRRX1 HSD17B2 EHBP1L1 INPP4B SEMA3C C1QB PERP ST3GAL5 PIGA IL20RA CLCC1 EVA1C SLITRK6 NIBAN1 C1S CYP4B1 PRICKLE2 SYT8 PLEKHO1 RASSF5 APCDD1 TMEM97 CD55 BASP1 FKBP11 DOCK2 TRIM22 VGLL3 GBP2

Column: 1755-8794-3-58-S4.XLS-tab_bn_rN_genes-Unnamed_6
Genes (329): DEFB1 MIOX SLC22A6 PPP2R3A AMACR EGF ATP6V1G3 SLC13A1 DAO HOXC10 ARSL ARHGEF28 CLRN3 FMO4 NPY1R EPHX2 GPC5 COBL PIPOX AIF1L ASRGL1 CRHBP SOSTDC1 CLDN8 FTCD UCHL1 GPRC5B HKDC1 MST1 UMOD NOX4 PCK1 FBXO17 CA12 FUT6 DPP4 SLC17A1 HPN UGT3A1 SULT1C2 RENBP SLC39A5 UGT8 EHHADH SLC4A9 USH1C NPR3 HOXC6 RGN UGT2B28 CLIC5 SCIN NR0B2 ATP6V0A4 CA8 SCNN1G SLC6A12 PPP1R1A PODXL SUCNR1 NUAK2 FGF1 DDN C1orf115 DPEP1 VEPH1 PTH1R BEX5 TMEM37 DAB2 KNG1 AGMAT KL HAO2 SFRP1 SLC28A1 RBP5 CDH2 LRRC19 CLDN19 FCAMR UGT2A3 CIT MTARC2 SCNN1A DDAH1 TAGLN3 RNF183 ACY1 ACADL DMRT2 SGK2 DIO1 ACAT1 PCSK1N GP2 CALB1 TMEM139 KCNJ10 MYOM3 GAL3ST1 SYPL2 FABP3 PECR PRODH2 CUBN SUGCT COL4A3 HNF1B ALDH1A1 WDR91 EPB41L5 ACP3 KLK6 SLC5A2 FXYD4 AGXT2 RHBG HPCAL4 PCCA ESRRB EPOR GALNT14 CGNL1 TFAP2B AKR7A3 SERPINF2 MDH1B SLCO4C1 RGL3 SLC12A3 GATM ECHDC3 TFCP2L1 KCNJ16 SLC5A10 PDZK1 PBLD PTPRO ZNF385B FHOD3 GPAT3 ATP6V0E2 ARHGAP24 CLDN16 FXYD2 NHERF4 ANPEP PIK3C2G EPCAM ARNT2 DPYS SPP1 PAH GRB14 PAX2 BBOX1 HSD11B2 GPC3 TMEM178A WT1 ATP6V1C2 ST3GAL6 PDZK1IP1 FAM171A1 GOT1 SLC13A3 ENPEP FGF9 ACAA2 SIM2 PLPP4 AIFM1 RTKN TLN2 ACMSD DNALI1 MT1G PTGER3 GJB1 NPHS2 ALDH6A1 ENAM ALDH8A1 SERPINA5 TMEM86A DEPTOR FRAS1 CLDN2 OGDHL PPARGC1A NAT8 EPCIP PRAP1 SLC4A4 GLS KCNJ1 PRSS8 ATP1B1 SLC17A3 SLC7A9 BHMT2 SLC60A1 GGT1 CISH ST6GAL1 FAM151A GLYAT CYP8B1 SALL1 EFHD1 TEK GBA3 IRX2 SLC23A1 DDC HPD CLCNKB S100A1 FOLR3 CXCL14 SYT13 EMX1 SLC47A2 SHMT1 ALDOB SLC16A9 PANK1 IMPA2 SLC23A3 BEX1 SLC22A12 PAX8 PKHD1 GLYATL1 AQP2 TYRP1 SLC37A4 FOLR1 NPNT SLC7A7 SMTNL2 DCDC2 ABCB1 SLC34A1 CLDN3 PROC SLC6A13 ATP6V0D2 CXXC5 SOST SLC3A1 TMT1B DUSP9 IL33R ACY3 NELL1 BKGD HOGA1 SPX RAP1GAP CASR DNER SPTBN2 CRYL1 RAB17 TUBB2B MYL3 WWC1 NAPSA CYFIP2 COL4A4 KIF12 ATP6V1B1 RBKS LRP2 FAM167A HOXC9 SERPINA1 WDR72 F11 ACE2 TSPAN33 CDH16 CLDN10 A1CF PAQR5 CYP4A11 GSTA1 PHYHIPL GPX3 GGTLC1 CLCN5 TMEM52B HRG KHK IL17RB ESRRG CLTRN EMX2 TRPM3 FMO1 PNMA6A FOXI1 BICDL1 MT1F PLCL1 BSND TINAG HYAL1 MGAM MAL EVA1A CA2 TMEM61 SLC26A7 CRYZ TRIM67 GLDC CCDC198 SLC22A11 GMPR UNC5CL STK32B SLC22A2 WNK4 RAB3IP BHMT FZD8

Column: 1755-8794-3-58-S2.XLS-tab2D_genes_c3_c4-Unnamed_1
Caption: these filtering criteria (see Materials and Methods). The clustering result is displayed in Figure **2**  Additional file 2Supplementary Table S1. Lists of genes differentially expressed between C3 and C4 classes identified in Figure 2A-C by SAM method using the default cutoff value 0.05 on the adjusted p-values  Click here for file
Genes (13): TFPI SULF2 STK17A ARSJ HIVEP1 ITGB8 DSC2 CCDC88A TMEM131L SHTN1 PTHLH SERPINB1 ADCY7

Column: 1755-8794-3-58-S2.XLS-tab2D_genes_c3_c4-Unnamed_6
Genes (67): FAM3B ZNF823 DTX4 PLPP1 CYB5A PLIN4 ACSL5 TNNC1 VSIG2 TGFBR3 UPK2 SCNN1B PLEKHA6 TBX3 TMT1A RNF128 MYCL EHD3 CASQ1 PGCKA1 VIPR1 CYP4F8 PHYH ELF5 PPARG KRT20 CRACR2B UPK3B BAMBI PSCA RHOU SNCG ATP6V0E2 ISYNA1 ADIRF TRAK1 CEBPA ZSCAN16 RHBG ACSL1 EPN3 MSX2 ARFGEF3 EPB41L1 SEMA5A SLC27A2 INA GATA2 SLC2A10 TLE2 TMEM97 BEND5 TOX3 RAB15 ZNF552 PIK3C2B SSH3 ELF3 GPD1L BTG2 CYP4B1 GOLT1A CYFIP2 GDF15 GGT6 GATA3 ST3GAL5

Column: 1755-8794-3-58-S5.XLS-tab_bn_UC_genes-Unnamed_1
Caption: S2, and E normal bladder and combined UC samples (bUC+rUC as a single class), **5**  Additional file 5Supplementary Table S3. Lists of genes differentially expressed between bNO and UC (bUC and rUC) identified in Figure 2E by SAM method using cutoff value 0.001 on the adjusted p-values  Click here for file
Genes (457): FBN1 RAI2 LXN CREM LCK STARD13 LCP2 FOS CDO1 CYYR1 TMEM176B C1S PLA2G4A FRZB RERG ACACB FGL2 EMILIN1 MFAP4 RNASE6 SFRP2 FAM13C PLN LHFPL6 ACTA2 CFD ITPR1 DPT ACTG2 CCN2 OLFML3 RCAN1 CD93 SNED1 APOLD1 GATA6 ARHGAP42 TMEM119 NDN CLEC1A TAF9B ID4 MAN1A1 CLDN5 DNAJB4 GPR34 SLFN11 NFIL3 ARHGAP15 ADRA2A SPON1 PLSCR4 SRGN C1R DUSP2 SOCS2 IRF8 MYADM RSPO3 PPP1R14A PRKD1 SCARA5 PRICKLE2 HLA-DPA1 GIMAP8 CFH LDB2 CBX7 HHEX MT1M PGM5 TSPAN7 CLU MYL9 AOX1 CTSO CCPG1 EVI2A SELENOP GEM TGFB3 TGFBR2 DACT3 RCSD1 ADA2 SORBS2 LYVE1 PKIG SRPX BOC EMCN CFI TIE1 DOCK4 NIBAN1 THEMIS2 FOSB FBXL7 MAMLD1 KDR CCDC80 KCTD12 SYTL2 GADD45B ADAM28 SOX17 C7 BTNL9 UGT1A6 ANGPTL1 IGDCC4 IL6 AKNA PLA2G2A CRISPLD2 ABCB1 CH25H ITIH5 TRIM22 GLIPR1 CD53 CILP GNG11 SHE SLA CCL2 FCN1 CACHD1 PPP1R16B EPB41L3 COX7A1 SGCE DOCK11 NR3C2 C1orf162 ST6GALNAC3 SAMSN1 ITGA8 MEF2C NBEA F13A1 CYTIP STON1 APCDD1 ABI3BP P2RY13 TNS2 DAAM2 TMTC1 KLF9 SLC2A3 CCDC3 TCEAL2 GMFG WIPF1 RCAN2 PSIP1 RBP7 CPVL AGTR1 CSRNP1 MAFF ACTC1 MOXD1 DOCK2 FOXF1 ALDH1A3 ZBTB16 CXCR4 ERAP1 ADGRL2 EFEMP1 ECM2 SCHIP1 PTGS1 FBLN5 EBF1 AKAP12 SPARCL1 DDR2 CCL19 KBTBD11 AQP1 SPRY1 BAG2 CCDC69 LUM UPK1A PDZRN3 GIMAP6 GPRASP1 HLA-DRA CDH11 PIP5K1B MYLK FAM162B FGF13 PKD2 ABCA8 GNA14 CREB5 IGF1 SYNE1 ZDHHC2 EVA1C KLRB1 CYBRD1 GPX3 NRP1 KLHL13 SELP PDLIM3 SLC24A3 FLI1 CXCL12 POU2AF1 SORBS1 EML1 CD34 STC1 CYP4V2 DNASE1L3 ADGRA2 THBS1 PTGER2 RHOH SMOC2 NR4A2 NCALD KCNMB1 FAM107A SLIT2 ACOX2 PLCL1 CAVIN1 RARRES2 MRGPRF HEPH CLIC6 MERTK DUSP1 PRKAR2B GIMAP7 OLFML1 CPE DKK3 CALD1 RGCC PROS1 FBLN1 WFDC1 INHBB SEMA3G TSHZ3 JAM2 MPEG1 NAP1L5 TSPAN2 SERPINF1 ADAMDEC1 MSRB3 CTSK CD52 NAP1L3 ADH1B BHMT2 PTGDS ANXA6 RNF150 GPM6B LMO3 CCL14 CDH5 RHOB TIPARP A2M CPXM2 TMEM176A CNRIP1 ASPA IQGAP2 WLS IGFBP2 TGFBR3 EDNRA BDKRB2 GIMAP4 NEXN CCN1 CD48 GYPC OGN FGF9 ANK2 SFRP1 COLEC12 MS4A4A ABCC4 STAT4 SH3GL2 TSC22D3 TCEAL1 NCOR2 CD302 FABP4 CFL2 FHL1 CLEC3B DACH1 SELE PDE4B HSPB6 CD69 PAPPA PLA2G4C SMAP2 KLF2 COL21A1 PECAM1 FKBP5 SLIT3 GLIPR2 PLAGL1 HLA-DPB1 RGS1 PLPP3 PCOLCE2 LRRC49 CD8A SH2B3 MS4A6A DOCK10 ENTPD1 MEDAG MAP3K8 RGS2 RNASE4 PRELP PMP22 PIP4P2 CASQ2 SLC40A1 NID1 FILIP1L GPR183 DACT1 ARMCX1 OSR2 FXYD6 FGF2 ATF3 IGFBP6 EVI2B DCN SYNM TCF21 SYNE3 ADAMTS1 RGL1 TMOD1 ERG CNN1 RECK ISLR IL10RA RGS5 DCHS1 EGR3 DES DPY19L2 MATN2 ACKR1 CELF2 MYH11 PDGFD FAM43A LRRK2 FERMT2 PDGFRA IL18R1 VIM GULP1 ZEB2 NOSTRIN NR4A1 GSTM5 PDE2A PTPRN2 ECRG4 PCP4L1 LMOD1 CD2 DKK1 ENPP2 LTBP1 NDNF TCEAL7 CSGALNACT1 GIMAP2 EDNRB CTNNAL1 SLC16A4 PLCB4 FXYD1 HLF FCER1A PDK4 KLF4 ZNF423 BNC2 ZNF521 COL15A1 ITGA7 PTPRC SYNPO2 UTRN MAP3K20 AOC3 PAMR1 SOCS3 DMD LRRC32 SLCO2A1 IRAG1 LAMC3 VCAM1 PELI2 COL14A1 PCP4 MAMDC2 MICU3 GLT8D2 HBB CAVIN2 DPYSL3 RUNDC3B ADAMTS9 MNDA CPQ HSPA12A LMCD1 DPYSL2 RAB23 TAGLN BMERB1 MAOB GHR ITM2A REEP1 RASD1 MAP1B JCHAIN ZCCHC24 NR4A3 CPA3 STXBP1 PTX3

Column: 1755-8794-3-58-S5.XLS-tab_bn_UC_genes-Unnamed_6
Genes (83): HOXC6 MELK SLC39A4 RMI2 EZH2 DTL SAC3D1 KIF15 TACC3 KIF2C RACGAP1 SYNE4 RAD54L CKS2 UBE2T ASF1B NCAPG DHCR24 KIF20A PSMG3 EIF4EBP1 STIL MCM2 DNMT3B CCNB1 RECQL4 CDCA8 CDCA3 CDC20 SHMT2 FANCI ESPL1 LMNB2 TTK CCNB2 TROAP BIRC5 CEP55 ZWINT CHTF18 KIF14 SLC12A8 AURKA SOX4 MYBL2 FEN1 POLQ ANLN SGO2 KIF4A TOP2A FOXM1 GINS2 AURKB PIMREG CDT1 RNASEH2A TK1 CENPF FBXL6 TPX2 CIT PCLAF GPT2 ORC6 CDC45 PRSS8 GTSE1 SAPCD2 NUSAP1 TRAIP SPAG5 PAFAH1B3 PRC1 TIMELESS UBE2C CDCA5 RRM2 NUF2 DSCC1 TRIP13 BUB1B SIM2

Column: 1755-8794-3-58.nxml--Symbol
Caption: the samples, plus having the most differential ability between the two classes. The best **2**  The 21 most informative genes identified by the SAM method between bladder UCs and UCs from renal pelvisCLYBLGABREADAM28LOC642587SEPP1CARD6GNAI1RBMS3CLCA2PDZK1IP1SESN3CLEC2BNRN1MAZMCM10RCC1CHI3L1BUB1PLCXD3ASAMCTPS
Genes (20): MCM10 CLMP SESN3 GABRE CLEC2B NRN1 ADAM28 SELENOP BUB1 RBMS3 CTPS1 PDZK1IP1 CARD6 CLCA2 RCC1 PLCXD3 CLYBL MAZ CHI3L1 GNAI1
